Paper: PMC12483614
Gene lists read by software from the paper's tables and supplementary files (Rummagene). Names were converted to human gene symbols, whatever the organism studied; row order is not kept.

Column: jci-135-187020-s239.xlsx-A_-_All_peptides-Gene_Symbol; jci-135-187020-s239.xlsx-B_-_Only_acetylated_peptides-Gene_Symbol
Genes (180): KRT7, NFRKB, DLAT, PLIN3, SLC25A4, ANXA5, NUCLEOLIN, HMGB2, TUFM, HNRNPC, ARHGAP1, SMC3, HMGB1, GFM1, MXRA5, HNRNPU, AUH, PRDX4, EP300, CREBBP, ATP5PD, AASS, TPI1, LMNB2, MECP2, DLST, ENO1, ALDH9A1, ACAD9, ALDH5A1, TCP1, SDHA, H1-4, GLUD1, RPS27A, HNRNPH2, NACA, HMGN2, HINT1, HMGCL, COPA, ZC3H18, VDAC2, RSF1, VCP, SUPT16H, PSMA6, HNRNPM, TCEAL6, ALDH1A1, GSR, BCAT2, ACOT9, ETFA, MDH1, CRIP2, PTMS, SLC25A1, PRDX1, SLC25A24, SLC25A5, ANXA6, IVD, PKM, BLVRA, NAA30, EIF3L, ACADM, SLC25A3, KRT8, HADHA, ACAT1, NIPSNAP2, RPL24, ABHD10, DLD, BRPF1, EEF1A2, CSRP1, PDHX, UBA2, HADH, NPM1, ANXA4, ETHE1, PPIA, FH, MDH2, TTR, TXN, SON, PGK1, YWHAZ, THNSL1, HSPD1, SOD1, PNKP, HADHB, ATP5PO, SLC25A6, SUCLA2, GATM, HSD17B4, EEF1A1, ACOT2, UQCRC2, H2BC26, ACO2, MTRES1, KCTD12, MYH9, GOT2, ACLY, LRPPRC, MCCC1, NPEPPS, DYNC1H1, DOCK7, SHMT2, AHNAK2, PURA, MED1, TKT, HSPA9, COX4I1, GSTK1, TUBA8, ALDOA, EP400, GUK1, BPHL, PEBP1, PRR12, TCEAL3, PGAM1, IDH2, SFXN3, ACAA2, IARS2, ATP5F1B, FASN, HSP90AB1, DBT, VDAC1, GBF1, TXNRD2, SHROOM3, IGHMBP2, GAPDH, HIBCH, PPA2, MRPS9, PPIC, ATAD3A, TALDO1, ATP5IF1, EEF1G, HDHD3, SUCLG1, ACADVL, ECI2, TUBA4A, DCPS, ME2, PDHA1, KMT2C, YWHAB, GCG, H2BC21, RPL17, MTIF2, HSP90AA1, HNRNPA1, ATP5F1C, MCEE, PDIA3, NNT, SOD2, ECHS1, THYN1
